Paper: PMC12165692 (part 3 of 5)
Source: Rummagene, which extracts columns of genes from supplementary tables. Genes are given as human symbols even where the study used another organism, and not in the table's order.

Column: elife-98469-supp1.xlsx-mCRPC_cluster_down_gene-Unnamed_3
Genes (477): SCGN KIT SMIM22 LPXN CPE ESD SPTSSB CD47 TGFB2 UGT2B17 ALOX15 SH2D1A SELENOM UBE2L6 OPTN HYI GLYATL3 NSG1 OR51E2 CIMAP1B FIBCD1 CRMP1 NIPAL2 NKAIN2 SLC18B1 B2M LAMP3 PPP1R1B SYT4 TMEM45B TTLL3 GTSF1 ZDHHC13 EFNA5 MUC13 CBFA2T2 PERP OTOP3 PLSCR1 DMAP1 TMSB10 PKIB TCEAL9 WDR1 ENPP2 ANKRD10 UGT2B15 INSM1 CGA STARD3NL MINPP1 PDLIM1 DUSP4 DHPS GABBR1 KAZALD1 FXYD6 ANXA4 ARHGEF1 COXFA4L2 ODR4 PRSS16 USP12 MON1B HOXC10 RGS13 SLCO3A1 ZNG1A ERICH5 KRTCAP2 ARSA FXYD3 FRAS1 HLA-F BASP1 IFI27 B3GNT6 SGCB CRIP2 MVB12A NKX2-1 DLL1 SDK2 FAM3B ATF3 MRPL2 PRAF2 NOVA1 RCAN3 HOXA10 SIL1 DHRS7 NDRG2 GSTP1 PARP14 SDC2 AGR3 GPX2 RTL6 KCTD12 NEFL CACNA1A ABTB1 SCN2A GP2 SAMD12 PYCARD BCAS4 SLC29A1 PSMB9 FBXO32 RAPGEF4 MTSS1 LDOC1 NDUFB6 GLS2 HLA-G FAM234B PDK3 CCDC28B GPATCH8 GGT7 RIPOR2 IFI27L2 TSPAN12 ACAA2 ARHGEF10 RGS1 SNAP25 ENO2 TUBB2B DNALI1 CRISPLD1 RPL39L CLDN11 TWF2 BCOR SFXN3 SCGB1D2 VPS13A SHARPIN SCGB2A1 STARD10 TMC4 AFDN SEL1L3 EIF1 SFTPA2 PDK4 SCG3 CYP4X1 CD55 AK3 SWAP70 ANG TBCK PLGRKT HSPA1A RPS6KA3 CORO1A CPM ATXN10 PLP2 SLC44A4 SGSM1 EMB CD74 LGALS3 SYT13 CCNO COXFA4L3 PRSS8 MATN2 TENT5A TMEM45A DMAC1 KCNC2 DCLRE1C CRIP1 ELMO3 RGS2 HSPB6 RTKN OR51E1 FBXL20 CDC42EP1 SYT1 METRN SPTBN1 MPPED2 MGAT4A SLC7A2 SAT1 ETV5 CCNG2 CREB3L1 HEXB NRXN1 GNG11 C18orf32 CYSTM1 LIMS4 AOPEP SESN3 CD177 GSTA4 TFF3 ALDH1A1 DNPH1 PDZK1IP1 ZFP36 MEAF6 LITAF MUC3A VPS28 SH3BGRL CRIM1 EEF1AKMT1 CALCA TNNT1 NUDT7 FBXO38 PHLDA2 DDC GOLM1 TMC5 CKMT1B DTX3 BHLHE41 UGT2B4 RASSF6 PTPRN2 IRF6 HLA-C TOMM6 SERGEF NEFH DUSP22 CYRIA NMNAT3 HOXB6 SH3YL1 NCAM1 PPP1R16A HSD17B13 CCDC82 TRIM9 ALDH2 INPP4B ERICH2 CLDND1 IFI6 SPATS2L MYL6B HMGN4 MID1 MS4A8 RNF144B FGF14 TRIM38 SDC4 GSN TEKT4 ETV1 FSIP2 STEAP2 PSMB8 EGR1 MAP1LC3A YIPF3 TSC22D3 FIGN SLC26A2 SCG2 ST18 ASCL1 NOL4 HSP90AB1 DDR1 UGT2A3 TSPAN7 SP140L NSMCE1 BICDL2 MAGEA1 OAS2 DNAJB11 WNK4 GLMP FOSL2 GLRX2 CPT1A ZNF706 S100A6 BRWD1 MC4R CNKSR3 HOXA9 PROS1 PTPRN RAB20 NSG2 PCSK2 PCSK1N LAMP2 ING1 SCN3A PARP10 NAPRT MSMB NAXD CSTA KLK11 ANXA8 APOL4 KLK1 KDSR CKMT1A GABARAPL2 RASD1 BLVRA LGR5 TP53 ANXA6 VSTM2L KCNK3 ZNF76 NUDT3 NICOL1 TAPBP TP53I13 TMEM125 CYFIP2 HEPACAM2 CIB4 HFE HMGN1 RASAL1 LGALS3BP CNTN1 CEP15 CSMD3 ARHGAP12 S100A11 SLIT2 HOXB7 LDHD S100A10 PLD3 SRARP TMEM150C SLITRK6 MDM4 CHGB CALD1 IFT57 C12orf75 ANXA3 PDGFRL CRACR2B AKR1C3 IRS2 SCNN1A MED20 ARHGEF2 ALDH3A2 FOS HLA-B LDHB GRP RSRP1 MAP3K20 ISX HDAC5 PDLIM3 GPANK1 MGST3 SLCO2A1 EIF4EBP3 GLIPR2 CHRNA7 TRIP11 SIM2 DLL3 BEX2 MISP SCRN1 LAPTM4B RPS6KC1 SULT1C4 SYK ATF6B CPLX2 ENTPD2 SH3BGRL2 RNASE4 DLL4 PCDH9 BTN3A2 THEM4 APOL6 CCDC9B GPT HLA-A R3HDM2 MLLT6 SMIM14 OSBPL5 VIL1 MACROH2A2 ABHD12 TRPM8 THNSL1 EPS8 PEG10 SLC50A1 CTSA TRIB1 AGR2 DUSP6 ZFTRAF1 TUSC3 HOXB5 OBSCN PDIA2 GRN FAM50B ATP8B1 PAM CMPK1 PROX1 KCNJ3 TMEM176A ATP2A3 FSTL3 SLC68A1 ANXA1 CSRP1 APBB1 ASAP1 RPL22L1 UPK1A GET1 SGCE HSPA1B QPCT TXNIP VAMP8 PIAS3 NCALD FABP5 PARP4 CACNB3 MYH14 DNAJC12 ETS2 HSPB1 AP1G2 AOC1 MID1IP1 CLIP2 RANBP17 PEX5L SFTPA1 BCAT1 APP IFITM2 NEU1 ELF3 HLA-E ERGIC1 CHGA NRCAM CHMP4A GPRC5B MPP1 CPQ

Column: elife-98469-supp1.xlsx-mCRPC_cluster_down_gene-Unnamed_6
Genes (2246): DDB1 CALCA MRPS18B MED29 ZNF106 GPRC5C G3BP1 SIRT2 SEC14L1 BTF3 TSTD2 MED9 TBC1D15 TMA7 KIFAP3 USP16 CCDC107 ETHE1 ARL1 TSTD1 CNFN YWHAE ETFRF1 GATA2 SLC37A4 IARS1 RAD51C CKS2 NUDCD3 PSMB9 PERP ANG UBB STX5 RBM12 COPS6 NMRAL1 ST18 NSD2 MCU CDC42EP4 CYC1 AP1S1 LRRC58 NBPF11 SLC26A2 KXD1 USP9X USP10 TCEA1 XPO1 BRMS1 PSMA1 CPSF7 NAP1L5 STXBP3 FH FAIM NEU1 NUDC GIT1 GOLGA4 SHTN1 GTF2H2C U2SURP NR1H2 PPIG NAP1L1 LRRC41 MCM2 GGT1 PPA1 RTKN DDX47 EIF3H MRPL11 PRPF8 GAA BCL2L1 MEAF6 IDI1 ZNF460 DAXX GUCD1 XRCC3 FAHD1 SSR2 AARS2 SEH1L RTN3 SNURF CMTM6 MRPL37 GLUL WASHC5 URM1 CHMP1B ZNF562 EIF3G RPS6KA5 UQCR10 PRELID1 NELFCD SUMO2 ECH1 TMF1 SPCS2 TPM3 ATF7 OXCT1 PTRH2 SMARCC2 PARP9 TMEM38B TAF7 RPRD2 CLIC4 CNOT10 GP2 SRP72 MYADM NAMPT BLOC1S1 MAP1LC3A RAB25 ZNF593 DDX50 ASXL2 TRAFD1 BAG2 UCHL5 DNAJC8 ANXA1 SECISBP2 XRRA1 TRAPPC2 LITAF CHCHD2 MYL6B SMIM7 CSPP1 ABHD14B MSH5 NDUFB6 RNF6 BECN1 SF3B2 TMEM205 EGLN2 ZC3H7A SLC3A2 TBC1D24 KLHL7 WNK1 FYTTD1 WNK4 SURF2 GDI1 EEF1E1 PCNP RTF1 MCTS1 TXLNA HYI CDC42SE1 SAP18 YWHAZ YWHAB EPS15L1 EIF4H ABCE1 NCAPG2 ABAT MRPS23 HCFC1R1 MRPL9 VIL1 OSBPL8 MSI2 CDC73 MYL12B OSBPL2 PEA15 PTPN1 TMEM70 TCIM IMPA1 LTBR PRKDC EXOC5 CINP SCOC WFS1 GANAB AP1G2 GRHPR BAG6 NAA15 MED20 MDH2 CTNNA1 LAMP2 VPS52 STX4 PRMT2 ILF2 SHARPIN CD2BP2 MORF4L1 ARHGAP1 ZBTB45 RNH1 PSME3 RBM4B PSMD13 SON RNF10 ZNF496 SLTM TMEM263 DOCK5 ZCRB1 LRRC59 OTUD6B TMEM11 ANKRD17 MTIF3 PRDX6 CST3 LSAMP NSUN4 LIG1 SECISBP2L TMED3 CAPN1 CMC1 NONO GRWD1 CRTAP TTC9C NUP50 EIF3K NELFA EFTUD2 TCEAL8 CANT1 MRPS14 HCCS SAR1A PRDX4 PNPLA8 ANKRD27 KAT7 PHIP PYCR3 SNX27 PTGES3 MIF4GD NCDN FBXW11 KARS1 PLP2 BORCS8 DNAJB14 RPAP1 COX20 NFKBIA THUMPD1 ACOT8 NPIPA1 ASMTL SPTSSA MRPL48 SREBF2 BEX1 SLC50A1 ENO2 RDH11 CRIP2 MRPL13 G6PC3 NCOA5 RXYLT1 PAIP1 DDX59 SEC24C WBP11 HMGN3 DCAF12 AAMP DNASE1 GFPT1 TMEM125 PPP1R2 HUWE1 ACACA YWHAH SPCS3 ADI1 EAF1 LARP7 GPR160 WDR83OS YY1AP1 FKBP4 MRPL2 SHMT2 THSD8 NXT1 SRCAP TPR RANGAP1 TBL3 KIAA1191 PDE12 RAD50 SUCLG2 HSPE1 FOXJ2 DSTN ETFB YIPF6 MAGED1 GRHL2 FKBP8 ZNF800 TIMM17B ABRAXAS1 SORD DUT DAZAP2 CPPED1 ECI2 SLC25A5 SDK2 TATDN1 DGUOK APEH YWHAQ SMIM29 NDUFAF1 DNALI1 ZFPL1 TALDO1 NT5DC3 THUMPD3 PARP1 CCDC22 DNAAF5 SFN ARF3 STIP1 STX12 RECQL NAXE JTB PCK2 UXT SMARCA1 ZNF28 PSAT1 PATL1 C6orf62 SNRPB COX7C ASNS RFC1 DNAL4 H2AC19 TARS1 ATP6V0A1 TOR1AIP2 ATP6AP1 DNAJC7 MYH9 RAN AIG1 SGTA SPATA13 NDUFB9 ZNF121 MBTPS2 RPP25L FBRS IMMT YIPF3 EIF4EBP3 H1-4 TCEAL3 C17orf58 ATP6AP2 RAB28 AMD1 PDCD5 CEP78 RALB LY6E EIF5 ATF7IP NAA50 ANAPC5 VMP1 EIF6 GLE1 COPZ1 SLC29A1 STAM OPTN PYM1 PIN1 HMGN2 ALG2 ROMO1 TSEN34 RNF40 ANKRD39 AFF1 AMACR GTF3C2 ATG3 MGST3 PRR16 CCDC86 OLA1 CMTM7 PRRT3 SSBP1 MRM2 NDUFB11 RPP14 UBE2K PRPF6 NAP1L4 SLITRK6 TBCA TCEAL9 TSFM HSP90AA1 FAHD2B NDUFA11 C11orf98 RAB6A SIAH1 AP1B1 ILF3 CREB3L4 ARF1 PPP6C TSC2 PPIL4 FBXO38 STMN3 KGD4 UGGT1 GNL3L PRDX1 KLC2 C22orf39 DHRS4L2 POLD4 NEMF NTPCR RHEB PFN1 HSPA1A PFN2 UGT2B17 SNRPD1 SYT7 PDK3 AHSA1 CALM1 MBD1 GLMP NUP205 ANKHD1 WDR13 H1-0 NUDT22 SCGB1D2 SCNN1A ALAD EPAS1 MZT1 CCDC90B MGST2 TKFC NDUFB1 NDUFAB1 YEATS4 BBX CDC50A OAZ1 NCSTN C12orf57 PRMT1 MAD2L1 THAP5 CACYBP C8orf76 B3GNT6 HPN SF1 H3-3A CDK1 DNAL1 PIP4K2C ACAD9 RFK GBA1 RPL24 ATPAF2 BCLAF1 BCL9 PAPOLA DEDD NDUFA5 SPNS1 GLRX2 MRPL57 GNB2 ST6GALNAC4 BDH1 ASCL1 MYDGF HOPX CCT2 HTD2 TMEM106C RBM25 DUSP1 SLC9D1 MRPS16 PDHA1 MRPL47 GNPNAT1 TMEM218 ATF6B KLHL20 SRSF5 NUDT4 CAT DEK UBAP2L SRP14 GMFB MPHOSPH10 IRF6 ZFAND1 SLC7A2 EXOSC4 SERINC3 RPL7L1 C1orf35 SEC31A PPIA NDUFA2 DDX56 SNX2 RBM42 SRPK1 CHGB NDE1 CFL2 EIF4A2 SELENOT CNBP NBN CLASP2 RABGEF1 TUBB4B DCAF7 ZC3H15 MED19 SNU13 CALCOCO2 EIF4G2 CBFA2T2 XPO5 TUSC3 DHX9 NQO2 TBC1D10B ZBTB25 REXO2 TMEM115 INTS5 MMADHC COPB2 MMS19 HLA-C ZHX1 DHRS7 ERICH5 GTF2H2 POLR2F CPSF2 PAIP2 TFB1M PET100 TUBA1C PPM1K ZNF664 SNRPA1 SRSF10 DLX5 SLC25A4 EXOSC7 THOC7 PDXDC1 ELOB ZNF263 SMN2 ESYT1 DNAJB1 CCNE2 HAX1 GALK2 CCZ1B SLC66A3 HSBP1 CS NEFH SCAF11 GMPS CDK2AP2 GRB2 CD47 GMPPA SLX1A RALY RSF1 LMAN1 TRAPPC2L SERGEF TAF9 MYL12A SRARP KRTCAP2 TUSC2 SLU7 HNRNPDL UBL7 IDH1 POFUT1 DARS1 SSR1 PREB CLDN11 EWSR1 ECSIT COMMD7 DDX39A RELA BTG2 XPR1 PRPS2 ZNF451 MRPS26 RAB7A GPRC5B MTSS1 CMAS HDAC6 ZNF468 NSMCE1 OFD1 EMG1 CPE SCAND1 TPD52 H4C14 UGDH PRAC1 SIVA1 RAP1B NDUFC1 SUCLG1 CALM2 RNASEK MAP2K3 ARMC1 PRDX5 FBXO21 HEBP2 LARP1B ATP6V0E2 TWF2 UBE2D4 UBE2N DHX15 TIFA SOCS2 AIMP1 CNOT8 SDSL POLR2B LRPAP1 METTL5 NPEPPS PSMB3 DNAJA2 RASGEF1B AP3S2 TRIR BRK1 JUP ANKRD52 SDC2 MDM4 TUBGCP3 ABTB1 IFT52 BCAS3 FUNDC2 SLC38A1 UBE2B SDHAF2 PPA2 STRN4 MKI67 PUF60 ATXN10 SF3A1 ATP6V1H DMAC2L VPS26C HFE XRCC6 GULP1 FABP5 HNRNPM RBM39 ZNF706 HNRNPU LSM12 NAA60 TMPO MRPL1 VAPA TMEM256 MAP3K20 EAPP ATP5PO POLR2G SH3BGRL2 VBP1 RB1CC1 RAB9A RAB11B RNASE4 MRPS25 ZNF672 MED7 SCGN MED10 ATOX1 AMOTL1 KCTD10 NIPBL MVP PYURF ZMAT2 MMAB TOR2A TK2 SH3YL1 KIAA1143 WARS1 UBE2L6 DAP3 THBS1 DTNB TMBIM4 ACAA2 MRPL51 TRAM1 RPA1 RRM1 PPP1CA ENOPH1 GNG4 PNN PNPLA4 SNX1 COA4 AIDA CCT4 PRIM1 PAN3 GART TMEM109 H2BC12 SNRPG HSPB6 DHPS HAUS4 PAGR1 COPS7A COA3 MSH2 TELO2 SPOP VDAC2 HMBOX1 IRF2 CORO1C CCT6A RBM4 CIRSR PTBP3 SGPL1 TOM1 ADAR STRAP TUFT1 AOPEP COMMD5 ESD SPECC1 HEPACAM2 CAD TNRC6B LYRM1 OAZ2 VCF1 DHX30 TRMT112 HSPD1 PSENEN PSMD12 MROH1 HEXB GTF2A2 CCDC124 MRPL12 SLC25A32 ZNF331 CLTB COA6 RRP8 USP40 SOD1 ELOA SNW1 HSPA8 HS1BP3 ARL13B APH1A SAFB CAP1 LTN1 MRPL3 SLC25A44 PCSK1N SMC2 NELFE HSP90AB1 SRP9 PPP1CC POLR2K CNPY3 SCAF4 SQOR GPN3 WASL MPHOSPH8 AGL SAT2 INSR HLA-E GABARAP NBDY DAD1 PI4KB NPM1 TULP4 ATP5MC3 CTNND1 KRTCAP3 OCIAD1 SMIM30 GMPR EXOC1 ATXN3 SLC25A17 GABPB2 PPDPF DMXL1 SRSF4 MTHFD1 MKLN1 COX17 GOSR2 RRN3 CD63 SRA1 EIF3M TBCCD1 ARPC4 UBR7 EIF2S1 HARS1 KLHDC3 KRAS TUBB2B EZR RAB2A MARVELD2 UGT2B4 PABPC1 SEC22C PJA1 HOOK2 ACOT13 MPLKIP HSPH1 GRIPAP1 LPXN ZNRD2 CUTA DCUN1D1 SEC16A PSMB1 CARHSP1 SRP54 CITED2 HGS MAN2A2 CPSF6 FN3KRP GGNBP2 TNFAIP1 UBTF DCK CHD6 DYNLL1 NSA2 ACAT2 EIF1 NDUFS2 FOXO3 PIP4K2B GID8 GCAT SGSM3 NDUFB3 HNRNPH3 PHF20 SNRPB2 HSPE1-MOB4 NDUFS3 POLR1H WASF2 EPS8 SEC11C RAB5C MATR3 RBM10 DDX17 DECR1 ELAVL1 JPT2 FTSJ3 IDH3B COG1 LARP1 JUNB PES1 NICOL1 PHGDH NDUFAF4 DYNC1LI1 SOAT1 SEM1 ZBED5 NFE2L2 TTC1 BAIAP2L1 GIT2 SRRM2 ATF4 SNAPC2 TOB1 RO60 TRAPPC5 UBXN4 NME1 CALM3 WASHC1 NUP188 HLA-B CDKN2A CADM2 NAA35 PRR14 HSPA4 MORF4L2 XPC DCTN3 TNPO2 TFAM WDR1 UBIAD1 DLGAP4 HMOX2 TSPYL1 FDFT1 MSTO1 PCBD1 PPP1R11 RNF41 ERLEC1 CCT8 BCORL1 SLC25A37 SUMO1 MSMB SORBS3 MYO19 EFNA1 SMU1 RUSC1 DDX6 ANKRD10 CLINT1 PTPN2 ING1 JUN TRPT1 KPNA6 RTRAF RGS2 ASAH1 NGDN GRSF1 BTF3L4 ELOF1 TLCD5 TMC5 HOXB7 NMT2 API5 NOAZFP ENAH DDX11 CCAR2 BLVRA ESRP1 DUSP23 H1-2 PIGBOS1 TCEAL4 ATRX PSMA2 FAM114A1 FDPS NOPCHAP1 RBMX EIF2AK2 CCNB1IP1 LRRC28 UQCRFS1 PIAS3 IGF2R CIRBP LSS SLC17A5 TCP1 POP7 IQCB1 PPP1R1B PRDX2 MVB12A SNRPD3 SPTSSB TFG CHLSN NT5C3A LUC7L2 TRA2B UBE2H TMX1 MRPL24 ATP1B3 PIGO ELL ADISSP MAPT AP2B1 MGME1 UBE2T RASSF6 RHOU METTL6 MTFR1 GCC2 UROD GRN FBXO7 FAM168A ATXN2 NUP58 NAP1L2 POMP TANGO2 CHGA HDHD2 MAPK1IP1L TOMM5 GUSB G6PD ZFAND2B LSM1 E4F1 GPBP1 RER1 PSPC1 SLC35B1 UBE2W RHOG RPP30 WDR6 TSPAN31 KRR1 VPS29 REX1BD DNAJB11 KPNB1 SLC35F6 NKX3-1 FASTKD4 SIGMAR1 YTHDF3 ZBTB20 KCTD12 MRPS18C TIMM17A NDUFS7 LUC7L3 REST BEX2 RAB24 BRAF DNASE2 DNAJA1 YARS1 TSN FTO EIF3E SMDT1 GSKIP TIPRL HACL2 TOMM20 GLYATL3 LMNA CNOT9 CFL1 DDX49 AAK1 MALSU1 RBM14-RBM4 HSPB1 TSC22D3 NOL7 ARGLU1 TTC3 NDUFB2 YIPF2 SS18L2 PUSL1 ZNF703 C1orf116 SNX17 NR2F2 PCF11 WDR18 HNRNPA1 CD44 NCBP2AS2 SLC33A2 SWI5 NFE2L1 USP1 DIDO1 SAT1 CSTF1 TOMM6 POLB TENT5A AP2M1 CSTA MED28 ZNF75A KLK4 PTP4A1 MAGED2 ZNF146 MRPL4 ALDH9A1 AIP CHMP3 CTSL ATP5MC1 TMEM41B GDAP2 GRPEL2 PHB2 CSNK2B CPSF3 SAP30BP NIT2 PSMA6 IDH3G ACTN1 CIB1 SFXN1 PGM2 STMP1 RNF5 TXNRD1 EXOSC3 LDHB POLDIP2 HNRNPH2 PIK3R3 CPNE3 KIFBP CD177 RBCK1 PTK2 DDX19B CCDC51 MSMO1 ZNF714 HSD17B1 PDRG1 TOMM22 ZFAND5 H2AC6 PGAP2 SPTBN1 ALG13 IDH2 SLC25A25 CBX6 ABHD2 ZFP36 TYK2 XIAP SLX1B RPL36AL FBXO9 MYL6 ALKBH7 MANBAL APIP KLHDC2 BAZ2A SGSM1 MOAP1 NMD3 PAICS RLIM FXYD3 RPL26L1 HINT1 ABHD16A EEA1 IMMP2L FAM149B1 ARFGAP3 IVNS1ABP GRPEL1 ATG2A ZNF552 ZFR PA2G4 TRAP1 HINT2 RAB5IF UBA5 ACTR10 NCBP2 CISD2 RPS19BP1 PTPA TMEM14C NDFIP1 S100A10 TRPC4AP AGO2 ARL14EP ZFP91 RIDA VPS4A TGFB2 NECAB3 EPB41L1 ORMDL2 PDCD10 PRMT5 SF3B4 TSR1 ARHGAP17 OST4 PEX2 ARID1A ANXA6 SRSF1 AP2S1 OPLAH BSDC1 MRNIP RANBP1 PARP10 TMEM134 SIL1 MYO18A JMJD4 UBC TM9SF2 NEDD8 ABHD11 TTLL12 ITGB1BP1 CDK4 GPBP1L1 ZBTB16 TNPO3 STARD10 RAB14 CDC42 ATXN7L3B PIGF RBFA TPM4 NME2 FBXL5 ARFGAP2 ZKSCAN1 CLDN4 PARVA NCALD KIAA1586 NIPSNAP1 BAIAP2 IFI35 BCCIP HNRNPC CAPRIN1 PSMB8 NDUFV1 CNOT7 AATF EBNA1BP2 TOP1 YWHAG PLPP1 ERGIC1 PRRC2A PSMF1 SELENOP NAT10 MRPS6 ELP2 HTT KDM2A HEBP1 DRAP1 UQCRC2 CREB3L2 ADD1 TIMMDC1 ALDH1A3 H2AC18 RABGGTA FRAS1 DCTD ERP29 PDPK1 B4GALT7 SUGP2 POP4 POLR2J YIPF4 BRD2 MRPL49 FLYWCH2 ZNF771 EID1 H4C15 MRPS35 MDM2 HLA-F RNF20 PLEKHB2 SF3B6 ALG3 SLC7A8 DCTPP1 HNRNPK VDAC3 RBBP4 DNAJC9 TSG101 IFI6 NBR1 WBP2 SYNCRIP PAM BET1 STEAP1 COA5 SLC1A5 ARFGAP1 COPE PSMD4 SPAG7 SLC39A3 PLRG1 STK3 COPS3 RLIG1 CRISPLD1 EEPD1 MAZ PSMA4 FAM174A MRFAP1 UGT2A3 B4GALT1 ALDH3A2 DEDD2 SEC13 LCLAT1 GAPVD1 RAD23A TMEM176A RIC8A NDUFA9 MLST8 MRPL34 KLHL8 PRKCSH RPRD1B KLC4 NFATC3 EIF2S3B ARF4 HPRT1 EMD ZG16B BOLA1 MYBBP1A PMS2 EMC2 GORASP2 ANP32A FAM234B SCG2 PPP2R5D UNC13B TAB1 JPT1 RBM3 SRPK2 SYPL1 LYSET SPRYD3 DIP2B FAM3A THEM6 PRUNE1 CIAO2A TADA3 DGCR2 UCHL3 TMEM219 GRP AMMECR1 GTF3A SBDS C1GALT1C1 RNASEH2C TOLLIP TSNAX SNRPE CAND1 PDCD6IP GNMT GEMIN6 VPS28 NDUFA12 NAPG NOP16 MOCS3 UBE3B MAT2A TCAF1 ARAF HNRNPA2B1 SYT4 TOX4 EXOC7 TPD52L2 SUPT5H MRPL22 MED16 ETV1 IMP3 CTNNB1 RALA FARP2 NDUFV2 TACC2 VTI1B GTF3C5 MBD4 NARS1 PRCC GLO1 SUPT16H CISD3 PSMD5 RABGGTB VPS72 EIF3I FUBP1 SHROOM1 TUBA4A OSER1 PPM1G NRBP1 HSPBP1 RAB10 DPYSL2 NUBP2 SQLE DDX18 EIF4A3 CLDND1 NAXD CEP41 DHRS4 POLR2H SDCBP ETS2 FARSA SERP1 PXK IER2 CNPY2 MRPL42 PAM16 RBM47 UBQLN2 DMAC1 LYPLAL1 MIEN1 RELL1 HMGN4 AACS KLC1 CRMP1 RUVBL1 PMVK ILKAP CDK5 MAGOH DYNLT3 PARP3 MOB3A GABARAPL1 BEX4 MRPS5 ZFAND6 TOB2 DDX27 SCYL1 LRSAM1 MRPS33 P4HB NUMA1 RPN1 GSTO1 CDC37 WDSUB1 EIF3CL HNRNPF ARPC5 RGS13 HDAC1 UTP3 BNIP3L H2AJ STARD7 SLBP PDZK1IP1 CCNI GLOD4 IGSF8 SCAMP3 CYB561 NDUFB10 SSB PRR15L APOO PRP4K UBA1 ATP5PD PDCD4 PHF3 H3C10 EEF1D ARFRP1 NFXL1 SLC30A9 SREK1 PIGP TBX3 ELOC TMEM39B ARHGEF38 TRIB3 ARIH2 ZBED1 SRRM1 CHMP1A UTP18 SLC2A4RG ZNF76 KDM5C PRPF40A UBE2V2 CPNE1 PYCARD PSMG1 TOMM34 ANXA5 HIGD1A ZNF207 UBE2D3 TAGLN2 B3GAT3 TSEN15 SMARCE1 MATN2 RIC8B TUBA1A RBIS CDK5RAP3 IFT27 PPP5C SKIC8 ATRAID GPKOW RHOA MON1B CHMP5 ATG5 MAGOHB TRMT61A ERI3 ATP6V0B USP18 RMI1 MAST2 PMM2 GET3 CYFIP2 SPTY2D1 MRPL14 OCIAD2 NAA80 ATN1 HMGN1 SERPINH1 MESD ZMYM2 COX5A RFXANK C1D GPS1 NAA38 ATXN2L CPT1A FKBP5 MOB4 ANKRD12 LYPLA1 UBXN2B HIF1A MRPS21 MYG1 LGALS3 IFT57 PI4KA CHCHD7 MRTFB CSTF2 MED8 POLR3GL RNPS1 EIF1AX SMARCAL1 RAC1 SELENOW KIF22 CFAP69 FLOT1 FBL ATP8B1 RPL22L1 TNNT1 CBL CWC15 ERN1 FOXP1 ELP5 MAP4 PSMC4 ADRM1 CLTA ENPP4 LOC102724594 STX10 CEBPG CUX1 NUDT9 UBN2 TBP ZNHIT2 CPLX2 ZBTB4 KRT18 SEL1L3 LTAP1 EEF1AKMT4 PAAF1 PSMA7 ATG101 ARPC1A CCDC74A TIA1 PIP5K1A NHP2 RGS1 IST1 MRPS12 RNF7 H2AZ1 CARS1 CALD1 CSNK2A1 CRCP TIMM10B SMIM15 KSR2 ACSL1 PRXL2A TOM1L2 PPP1R12A SNAP47 GOLM1 ATIC BANF1 BTBD7 RAB11A CHMP4C NUP98 EGR1 CSNK1A1 UBAP2 CHMP2B STARD3NL CERS2 GOLM2 RTF2 NIPSNAP3A IAH1 IGHMBP2 EIF2B1 NIPSNAP2 THRAP3 GADD45GIP1 ITM2B RPA3 MEA1 EMP2 VPS37A CLNS1A LCMT1 BUD31 DROSHA CCS DNM2 HMGB1 ISCA2 TRAPPC1 GABARAPL2 UPK1A CDC42SE2 SYT17 CUL7 ERCC1 NUDT11 COPA CCDC74B LAMTOR5 MPPED2 HMGB2 SRI PELO SNRPA PIM1 SNRPF RTL8C NME3 ING4 PTBP1 GGPS1 GSTA4 PRR13 ZNF24 NANS YJU2 DDX5 POLA1 AKIRIN1 NSMCE2 KRT8 NSG2 ZC2HC1A HSPA5 TUFM ACLY ADH5 NDUFA7 PCCB NDUFS8 PEX11B SEC22A PSMG2 RNF187 PYCR1 EIF2S3 CFLAR CCT3 SEC61B STAU1 ACY1 SDHC MCM6 THEM4 SMARCB1 BET1L PSMD8 TAX1BP1 SDR39U1 STAU2 AK2 SYVN1 PYCR2 UGT2B15 CLDN3 EPCAM PSMA3 TMEM186 TXN AK3 FUS TFDP1 CBR1 DCTN5 OSTC PSMB7 PSMC5 RASD1 DPY30 AGR3 HNRNPA3 CELF1 SPDEF CHMP7 DUSP16 ACTB MRPS15 CSRP1 ABCF3 KMT2E TMEM141 YIF1A OTUD5 HDAC2 R3HCC1 SMARCA4 JAGN1 QTRT1 CISD1 NUDT8 BLOC1S6 ARPIN RNASEH2A VPS25 KLHL27 DCTN2 MMUT CYRIB WWP2 PARP4 PSMB4 ATAT1 ARL6IP4 MIOS PCBP2 COPS4 MAX NDUFA8 UNG ASNSD1 TNRC6C BBS7 IMP4 TMT1A PYROXD1 MRPL58 MPC2 CD9 MLX FIP1L1 IMPDH2 ALDH1A1 EIF1AD ENY2 MRPL38 IRS2 CYREN UMPS SNX4 PDCL3 PPP1CB MOV10 GLUD1 EIF4A1 MAF1 TDP2 FLOT2 STEAP2 RNF4 ACAA1 COIL ZNHIT1 ZMAT5 FAM32A TMEM258 UNC45A TMEM140 NDUFA6 RAB6D DYNLRB1 TFDP2 TMEM9 SMC6 COPS5 CLIC1 PIH1D1 RAP1GDS1 NOP58 TOR1AIP1 MAPRE1 GMPR2 WDR74 NOP10 UBE2D2 CCZ1 GTF2H3 VKORC1 ATP5F1D PROX1 LAP3 ISG20L2 NDUFC2 PTOV1 ENSA CAMK2D RSPH3 IFRD2 MAPK10 MID1IP1 CES2 MBD6 CSE1L PLEKHA3 APEX1 ATP6V1F CD46 RSL1D1 NHERF1 ARPC3 INTS12 ST13 FAM111A SSR3 MZT2A ZNF91 HAGH ICA1 HNRNPD ANAPC13 CBX5 GPAA1 BRWD1 DCTN6 CHMP2A CHORDC1 LATS1 NDUFA13 TTF1 FRG1 ROCK1 COA1 NDRG3 TGIF1 EIF3C HLA-A FBXW2 ZFYVE19 ELOVL5 PPME1 ATP5PF HM13 RBM28 HK1 PLOD3 XTBD1 SRRT SMCO4 TSPAN3 NACA RPS6KC1 NAPA RAB18 MYO1C PWP1 SEC24B JKAMP DNPH1 ATP6V1C1 NDUFS1 COPG1 TIMM50 TBL1XR1 AKT2 VEZF1 RHPN2 S100A11 VCP FLCN LDHD RNF34 SHC1 STAT3 SCAP ELF3 YPEL5 YJU2B TOP6BL SMIM14 TP53I3 MDH1 NCOA6 TUBA1B BANP MRPL30 TUBB PEX39 PRKAR1A RCAN3 COPB1 HSPA9 CNP ZFYVE21 IVD RNF44 YME1L1 EIF3D SH2D1A SPIDR C1orf210 TUBB6 RRM2 KDF1 CCNDBP1 SUPT4H1 SCAMP2 VPS35 HSD17B4 H3-3B CTSB DYNLT2B COX7B MTX2 LSM2 AFF4 HMGB3 RRAGA PPIE COASY MDP1 DDC UBE2V1 EIF2S2 DNAH8 TP53INP1 MRPL55 EZH2 UBE2I STAT6 C2CD3 SNRPN DHTKD1 CCSER2 CSNK1D KEAP1 RTL6 RBM23 PRELID3B GOT2 SQSTM1 NUDCD2 USP11 HCFC1 MLF2 LRRFIP2 SYAP1 HIRIP3 RABAC1 TUBG1 EIF4G1 SNRPC UBL5 PSME1 MICOS13 SLC25A13 USF2 ACTG1 TLE3 BYSL CYB5A DNAJC19 TFF3 TCOF1 PACSIN2 SART3 FSTL1 ARFGEF3 AMPD2 ETFA MICU2 BRI3 SRSF3 RAB1B ANAPC15 PRKAG1 LARS1 TERF2IP SYT1 ARPIN-AP3S2 STX16 ATP5F1C EPRS1 HOXB13 TM7SF2 AZIN1 PRPF3 PSPH RBM8A RAB3IP RPS26 ATP5F1B SRSF7 AMBRA1 CREB3 GMNN ETNK1 SH3BGRL ORC4 DPY19L4 C11orf58 PCMTD1 YAF2 CCT7 HSPA1B RBBP8 SH3GLB1 PAK4 PDIA3 BEX3 CDC5L SMC1A RAB4A DCTN4 HNRNPR MAP1S MRPL15 CAPZA2 NFYA SCCPDH SNRNP40 DTX3L OXLD1 EMC4 SPACA9 SELENOM SDC4 BROX DCAF8 INO80E SPIN1 HSF1 RAB6C MPG DCAF16 ATP6V0C CLTC CLDN7 ABCF2 PSMD11 RFC4 PSMD14 GTF3C1 LANCL1 DNAJA3 SLC35B2 CTDSP2 CIAO1 CAPN5 ZC3H14 PRNP NDUFB7 MRPS10 SRSF6 ZNF462 RIT1

Column: elife-98469-supp1.xlsx-mCRPC_cluster_down_gene-Unnamed_9
Genes (144): PGM1 CT45A1 STAT6 CKMT1A GLRX2 UCP2 ISG15 MPP1 MRPS7 AP3S1 SRARP GSTO1 UGT2B4 COX6A1 EEF1E1 CT45A9 SMIM22 TUBA1C RPL10 LDAF1 H3C10 SPTSSB HFE CISD2 NAA10 ACTR3 DNAH8 CT45A2 POP5 ARL6IP4 FABP5 HLA-A ECI2 H2AC18 MRPS10 FMOD MEST SH3BGRL F5 JAK1 MRPL20 KRT19 UGT2A3 PAM EIF4EBP2 DNPH1 TMX1 NSUN7 HSD17B11 EIF5A GEMIN6 H1-2 B2M TMED2 BZW2 NIFK NQO1 CT45A7 CT45A10 RGS1 OR51E2 HSPB6 TMC5 INTS11 ETV1 IFI35 HLA-E FUNDC2 SFTPA2 CT45A6 RAB13 CST3 SMAD2 DNALI1 H4C15 PLP2 FGF13 BEX1 CD320 RPS4X HTATIP2 H2AC25 CSTA NDUFA1 RPL36A GINS2 SYNGR2 CT45A3 CRKL MPC1 H2AC8 MON1B HSPA1A MAPK13 ITGB3BP SELENOP GSTP1 LGALS3BP HMGB3 PTPMT1 TMEM106C CKMT1B SKA2 SERF1A H4C14 MS4A8 NOC4L UGT2B17 CISD1 ZC4H2 PSMB8 RGS13 HNMT TMTC3 NUDT8 SLC25A5 MGST1 BICD1 SPAG16 SSR4 CNN3 HEXB MRPL12 MRPL38 TNNT1 HELLS RGS2 RAMP1 IFI6 SERF1B RPL39 TAX1BP3 BEX2 IDH3G NUDT4 H4C9 ASPHD1 ID2 PDZK1IP1 H2AC19 MSMB PSMD5 BDP1 UGT2B15

Column: elife-98469-supp1.xlsx-mCRPC_cluster_down_gene-Unnamed_12
Genes (423): RPL29 IMPDH1 GPX1 LCP1 CAST TAGLN2 ADIRF CD44 PRR13 ETV1 SEMA4A NUPR1 RPL14 RNF144B NDRG2 H3C10 GPNMB CPPED1 PYCR1 TOB1 TMEFF2 LDHD DNAH8 ALDH1A3 CPNE3 SLC4A4 ACSM3 EMG1 STARD3NL RPL39 ARMCX2 ACP3 UGT2B17 LDAF1 FAM234B SDC2 UGT2B15 TACSTD2 HDLBP GRHL2 THBS1 ANXA3 RPL10 ARL6IP5 NACA2 RPS27 FKBP5 H2AJ CYP1B1 ZNF217 AHNAK PTK6 DNAJA2 RAB3D TRAPPC1 PTPRM MSRB1 FASN CCDC73 RPL23 SLC30A4 SOD1 N4BP2L2 TGM2 MTUS1 H2AC6 DUSP1 STEAP4 RPL12 CTNNB1 LAD1 MSMB RPS5 NFIX PPM1H SDSL CIB1 H2BC12L RPS15A DBI RPL35A AQP3 GSPT1 GATA2 RGS13 SELENBP1 REXO2 RPS7 CCDC106 MUC3A MGLL RAB18 PLA2G2A GNG11 TRPV6 CYBRD1 PPDPF NUDT16 CDYL2 UGT2A3 CT45A2 C2orf76 CAT PRSS23 PMEPA1 SLC6A8 RPS18 GULP1 LPP REEP6 KLK2 H2BC21 HSPB6 RSL1D1 PHGDH SLC7A8 ALDH2 EEF1A2 TOMM20 NUDT11 PFKM NCOA4 CT45A6 LPCAT3 RPL13 B3GNT6 EIF4EBP3 STYXL1 TMPRSS2 PPP1R1B SH3RF1 EPHX2 CT45A1 PHLDA2 IGF1R ERG NANS ORM2 LAMTOR1 USP9Y NAP1L2 FKBP11 FOLH1 COXFA4L2 NDUFA2 RPL11 EIF1AY UGDH LITAF CSTA ERGIC1 H2BC12 NME3 ASAP3 POLR2L RAP1GAP ACSM1 DMAC1 GASK1B LDOC1 SERP1 NUDT8 RNF187 CTSH H2AC25 PTGR1 PFDN5 C1orf116 SRARP FSTL1 KLK4 FKBP4 BPGM AAK1 ORM1 SPATS2L CORO2A EPRS1 PDZK1IP1 SLC25A37 LDLRAP1 NHSL3 GABARAPL1 RPL28 RPS24 SSU72 AMD1 ABHD14B SLC45A3 HGD ZFP36L1 PDGFA FTL RPL39L ZC4H2 ALDH9A1 LIN7C COPB2 FAM162A NDUFB10 CPQ OAZ3 NMRAL1 RACK1 TRPS1 FAHD1 STAP2 USP43 PHYH CENPN ZG16B UPK1A SCARB1 RPL10A ANG CST3 RPL34 ADI1 ACY1 IRF6 STEAP2 SFTPA2 IFTAP SS18L2 DCAF6 GNMT FGF13 MAGED2 IFI35 AMACR RPS11 SUCLG2 RPS28 MAPKAPK3 ZBTB16 TFAP2C CRISPLD1 PDS5B TCEA3 RPL31 SYNE4 AK4 SFTPA1 DHRS3 HSD17B4 NEK6 H4C9 YBX3 TAOK3 NUDT16L1 SORD RHOC EPN3 METTL26 UGT2B4 GGCT DCXR HSPB1 PRAC1 ECI2 NME4 PLIN3 RHPN2 LRMDA RPS2 SEC22C ETV5 F5 NUDT19 ICAM3 HOXB13 PLA2G7 PCTP CROT VAMP8 FXYD3 ANXA8 APRT H1-2 CD177 PDLIM3 NKX3-1 RPL19 MIOS IMPDH2 GYS1 RPS6 ARHGAP6 GP2 HEBP1 NR4A1 RNASE4 FAH CPNE4 ALDH6A1 ANXA1 HOMER2 ANXA6 ARFIP2 SH3BGRL3 ANXA5 ACAA1 RPL41 CT45A7 TOLLIP CDC42SE1 EMP2 FMOD HNMT NEFH SH3BGRL CT45A10 SPON2 CBS SCGB1D2 GCSH TXNDC17 STUB1 S100A11 ELL2 RPL13A TCIM PRSS8 OPHN1 PROM2 AZGP1 ATP6V1C1 RAB29 TMCC3 RPS9 AGTRAP GLMP RGS1 SPDEF TPM4 SERINC5 RPS14 COXFA4 ATOX1 RAB4A RPL18A ABAT HSP90AB1 RPL22L1 SOX9 CAB39L COXFA4L3 TM4SF1 KLK3 MPC2 MYO1E NHERF1 SPOCK1 MLF2 H4C8 CT45A9 TRAP1 NFIA ACLY CREB3L4 RANBP3L S100A10 AR ALDH3B2 LDLRAD3 ALDOA H2BC5 RPL32 MON1B CIB4 EIF4B TRIM5 STEAP1 TRPM4 FLYWCH2 ZNF385A CCND1 PLPP1 COMT ATP5MC2 GPR160 TMEM98 CALD1 MPV17L LUZP2 CT45A3 IDH1 PRDX6 H2AC18 GLIPR2 LY6E MCCC2 SELENOM POLD4 CD151 RPL27A CKB TMEM256 MRPS34 CRTAP H2AC19 RALB MPP7 SQOR RIPK2 PRR15L SLC44A4 CD99 RPSA TMEM79 ANXA2 HPGD RGS10 ARHGEF9 BET1L UPK3A TSC22D3 NACA ABHD14A-ACY1 CLU DEPTOR NPR3 HPN

Column: elife-98469-supp1.xlsx-mCRPC_cluster_down_gene-Unnamed_15
Genes (103): APOD SMIM14 IDH1 PHGDH DAP STEAP4 CALD1 UGT2B15 CT45A6 ID2 GLRX2 UGT2A3 ETV1 ORM1 SH3BGRL2 GPR160 CSTA RGS1 GNMT CT45A10 CRYM CTSB BEST1 CAPN5 TP53 SLC30A4 CREB3L4 FXYD3 RAB4A SFN SCGB1D2 CD44 TRPM4 PARM1 ETHE1 SEC14L1 SRARP MS4A8 TCIM LAS1L CT45A3 GJB1 ARID5B ANXA1 ERG CT45A7 FTH1 CRIP2 HEBP2 TMEFF2 CT45A1 CBS TBCB CNN3 NICOL1 RCAN3 DNAH8 TBL1XR1 KMT2C UGT2B17 MAPK10 UGT2B4 RDH11 CT45A2 MGLL PHLDA2 NUPR1 ADI1 CNTNAP2 EIF4EBP3 PLA2G2A TMBIM6 HLA-E CT45A9 RGS13 SPTSSB B3GNT6 CD9 SAT1 GLMP NBL1 PDLIM3 LBH HSPB6 STARD3NL CD177 SERINC5 TMEM14C MB CDKN2A NCALD NAAA PSAT1 RORB GP2 FAM110B PDZK1IP1 BTG2 TUBA1C ANXA3 ZNF22 CADM1 NEFH

Column: elife-98469-supp1.xlsx-mCRPC_cluster_down_gene-Unnamed_21
Genes (5): PRDX6 STARD3NL KDELR1 PSMD8 LDHB

Column: elife-98469-supp1.xlsx-Custom_genesets-ARPC_UP
Genes (187): SSR3 MORC4 TTC12 CCDC141 ACSL3 C1orf21 TBX15 SOCS2 ORM2 MPV17L2 GLUD2 HPGD STK17B ACADL ELOVL7 MED28 PLPP6 KRT19 IGF1 ACSM1 SLC2A3 HMGCR SHROOM3 HOMER2 NBL1 SLC41A1 SQLE FICD EFCAB12 OTULIN TMEM121B FADS1 UGT2B11 TUBA3E PTGER4 PDXDC1 RAB27A AFF3 NKX3-1 EPDR1 HERC3 SMS LDLR SOAT1 PTPRM PGM3 BMPR1B ORM1 TIGD6 KLK3 KLK2 MBOAT2 CROT PTPN1 MPHOSPH9 MPC2 ELL2 PLPP5 GALNT7 FRK TMTC2 MAK ST6GALNAC1 KLK15 PRDX6 ZBTB10 MAF SPOCK1 ACACA PEX10 WWTR1 KCNMA1 ARMC12 H1-4 ANKRD37 NAP1L2 GNPNAT1 GREB1 SDK1 DYNLL2 SLC25A13 UAP1 C1orf116 PMEPA1 GFM1 GCFC2 IGF1R SLC38A4 MTMR9 HERC5 NCAPD3 TMCC3 PCYT2 CENPN ANKH DNM1L HMGCS1 SLC35F2 CLGN HMGXB3 INSIG1 C2orf76 KLK4 SORD MAPK6 SLC9A2 CYP4F8 STK39 ABHD3 STEAP4 LOX LPAR3 DHCR24 KLHL29 GNMT CDYL2 ALPK2 SASH1 DOCK11 GSR HSPA2 MYBPC1 EAF2 GLUD1 EBP SNAI2 PDLIM5 NDRG1 DCAF6 RAB3B IQGAP2 LAMA1 TMEM79 SEC61G LONRF1 TEX2 SLC45A3 SAT1 FKBP5 FZD5 PEA15 GLRX2 ZBTB16 B2M ODC1 FDFT1 GLB1L2 SLC26A3 ASRGL1 NNMT ABCC4 IMPDH1 ELOVL5 SND1 CHRNA2 CDC14B PDIA5 LAT2 AZGP1 MICAL1 SEC14L2 ALDH1A3 GLMP FDPS PGC MOGAT2 TTN TMEM87A PFKFB2 PER1 RHOU ACAT2 SELENOP PRKCH TUBA3D OTULINL TMPRSS2 DOCK8 SLC16A6 CCDC15 MALT1 ARSG SMPD2 PGLYRP2 DBI PNKD ADAM7

Column: elife-98469-supp1.xlsx-Custom_genesets-ARPC_DN
Genes (183): AR TRIB1 PLA2G2A SLIT1 ZFTA CARNS1 PELI2 TNIK SRCIN1 PAK1 FXYD5 CLSTN3 ST3GAL5 DBP ANKRD16 MPP1 HS6ST2 MCAM LTBP1 CCDC14 GALNT14 TIMP2 RAI14 MYT1 RETREG1 ZNF704 HTRA1 CEP126 SLC6A4 COLEC12 TNK1 EIF4E3 IL17D LAMC3 PIP4K2B FOXN3 KLHL13 NEB NSG1 APOL4 C1R NREP ZNF629 ARHGEF40 MID1 KIF5A ABCA1 RASL10B LYPD6B HOXC8 PKNOX2 ADAM22 MAPRE2 RCOR2 TOX2 PCDHB6 TMEM59L MLXIPL SEMA6B COL18A1 CNTN2 RNF34 NEIL1 UGT2B17 CACNA1B SLCO5A1 MCTP1 KHDRBS3 NOVA1 GRB10 EPB41L4A KIF3C RAB6B SMAD3 UGT2B15 SLC17A4 BTG2 LPCAT4 SHH ST6GALNAC5 HTR6 ELFN2 OLFM2 YPEL1 REEP1 LRRN2 EFNB3 DOCK10 EFCAB11 SIX2 PGM2L1 PLXNA4 FRAS1 LAMB1 PCDHB12 LGI2 STUM CDHR1 N4BP3 S100A14 LAPTM4B STK32A ACAT1 HUNK FZD3 ARHGAP20 SESN3 ENO2 GNG13 NIPSNAP3B VAV3 AS3MT MACIR SYNPO C14orf132 MAN1A1 PTPRB DTX3 SLC60A1 NRXN2 SALL2 ZNF736 ADCY7 HRK MATN2 SMARCD3 KALRN LGALS3BP SERPINI1 FBLN2 C16orf89 SRGAP3 GARNL3 ST7 IL27RA ARHGDIG CD200 DAPK2 PCDHB11 SOBP FMNL3 PCED1B PAK6 CCN3 TSPAN7 HMGN3 COL16A1 GLRA2 ATP1A3 BMERB1 SH3BGRL2 TSPOAP1 DYRK3 LRRN1 RTN4RL1 ARHGEF17 DACH1 SYTL2 STON2 IGFBP5 JDP2 FAM131B TSHZ3 PHC1 PNMA3 PLA2G2F SALL4 AMIGO2 RASA4 CDH3 ANTXR1 SYNGR4 CCDC83 REG4 ABTB2 MTURN CERK CNIH3 EEIG2 OPRK1 DEPTOR SLC18B1 ARHGEF2

Column: elife-98469-supp1.xlsx-Custom_genesets-NEPC_UP
Genes (187): PDE4A RIMS2 MS4A8 INSM1 ADAM22 KCNH6 MTSS1 SMC1B KCNB2 INA ETV5 TMEM151B BEND5 DDX25 KCND2 DSCAML1 IGFBPL1 DNAJA4 CARMIL3 TMEM145 LHFPL6 SCN3A PHYHIPL NR0B2 CABYR ACCS SV2A KCNC1 ITGB3 NELL1 DNER BTBD3 PABPC4L TMEM176B CORO1A FBP1 CAND2 FAM184A RTL8B RPRM PLXND1 ZNF711 SPTBN1 FIBCD1 C6orf141 ASCL1 BSN SEM1 SMPD3 IVNS1ABP PHETA2 BCL6B RUNDC3A HCN3 PCSK2 CELF4 CA10 NRSN1 HNRNPUL1 OGDHL PAX5 SEZ6 DLGAP3 SOX2 PGBD5 TAAR1 NCAM1 GNAO1 TMOD2 UNC5A CELF3 FUNDC1 GPX2 CXXC4 SERPINA6 UCP2 MTMR7 GNE CHGA DLL3 EZH2 GNG4 ATP1A3 PCSK1 TRIM9 FAM171B CNN3 CRACDL MARK1 PIP5K1B MTCL3 CPLX2 S100A4 SGSM1 SNAP25 TAGLN3 ACTL6B DNMT1 NRXN1 SLC35D3 CRYBA2 RIMKLA MYT1L HYI LMO3 RIBC2 FGF14 HPSE VGF JAKMIP2 RAPGEF5 IRAK1BP1 FXYD6 ADPRH RTBDN POGLUT3 PM20D2 CDK5R2 LAMC2 PROX1 TFCP2L1 AURKA DUSP6 RAB3C MAST1 NME4 CHGB SRRM3 SIX2 ELAVL4 MAP10 CRMP1 STXBP5L SCG2 RIMBP2 MYCN ST8SIA3 SYN1 DCX NPC1L1 CCDC33 LYPD5 ZNF22 TFCP2 TMEM63C BRINP1 KIAA0408 ONECUT2 CDC50B SHD ASXL3 CRTAC1 RUNX1T1 SCGN NKX2-1 SYT4 SYP FBXW7 C1QL1 SCIN SCG3 CTHRC1 PHF19 SYT11 POU3F2 SNCB CHRNB2 CD44 RGS16 CLPTM1 CD109 PDZD4 VWA5B2 GOLGA7B PTPRN UNC79 KCNH2 MYT1 XKR7 RGS7 CNIH2 SVOP SRRM4 MUC5B ADCYAP1 RHBDL3 AP3B2

Column: elife-98469-supp1.xlsx-Custom_genesets-NEPC_DN
Genes (112): EPN3 RNF135 CRYBG3 ZNF438 RHOV RANBP3L GTF2H2 RAB27B TRPV6 PRR5-ARHGAP8 COL6A1 CYLD RHBDF1 NT5DC1 DICER1 THRB RRAS HERPUD1 GTF2H2C CATSPERB NUP93 CREBBP FHIT TBX1 SLC25A37 RILPL2 SLC35F2 PIEZO1 MCTP2 RBBP6 HOGA1 NMNAT1 GCSH BLOC1S6 RIMS3 CCND1 GATA2 REST RECK ME1 ALOX15 CSDE1 MMP2 PPP2R3A MAPKAPK3 PLEKHN1 KLK3 ZNF418 EFNA4 FOXP1 CCDC102A CCDC32 REEP3 HPR FGFRL1 TRIM33 RB1 EVPL RIPK2 DTWD2 NAP1L2 COL6A2 SLC44A4 RBP7 ERGIC1 ZNF43 YAP1 OSMR OPHN1 HOMER3 ZNF682 ALDH16A1 PAX8 CHP1 UPK2 C3orf18 RGS10 CARD14 HOXB13 MPZL2 SLC25A30 ITPRIP ZP3 SRP14 ARHGAP8 RCN2 NKX3-1 ZCCHC24 TGIF2 PIK3CD GOLM2 SMO SLFN5 KLK4 MYH9 AR LMAN1L CIITA DENND2C TC2N SLC25A20 SYPL1 PSCA SLC2A12 PNPLA4 PRKD1 ANK3 SPDEF MAFB APBA2 GRK1 H3-7
